Gene lists read by software from the paper's tables and supplementary files (Rummagene). Names were converted to human gene symbols, whatever the organism studied; row order is not kept.

Genes (12): ACOT7, CEBPA, CREB1, JUN, MAF, NANOG, NF1, NKRF, REPIN1, SOAT1, SRF, TEF
Column: supp_gku813_nar-01588-v-2014-File008.xlsx-Centdist-Family
Caption: SUPPLEMENTARY DATA

Genes (14): ACOT7, CREB1, EBF1, GTF3A, IKZF1, JUN, MAF, NF1, NKRF, SP1, SRF, TEF, WT1, ZNF219
Column: supp_gku813_nar-01588-v-2014-File009.xlsx-Centdist-Family
Caption: SUPPLEMENTARY DATA

Paper: PMC4191398
